Paper: PMC8042266
Gene lists read by software from the paper's tables and supplementary files (Rummagene). Names were converted to human gene symbols, whatever the organism studied; row order is not kept.

Column: fonc-11-625271.nxml--ID
Caption: Relationships between the expression of immune-related genes and the clinicopathological factors in esophageal adenocarcinomatULBP1IL1BFABP2MAPTCST4CACYBPDLL4IL17APGFTNFSF18OXTRRiskScore
Genes (7): CACYBP, CST4, DLL4, FABP2, IL17A, PGF, ULBP1
